Paper: PMC13652162
Gene lists read by software from the paper's tables and supplementary files (Rummagene). Names were converted to human gene symbols, whatever the organism studied; row order is not kept.

Column: pone.0359513.s003.docx-0-Gene_ID
Genes (48): GPR176, PTHLH, SLC7A11, ITGB4, POU5F1, TRPA1, CCNA1, CDK1, HOXC9, MMP14, PSMA2, NDRG1, PSTPIP1, GJA1, SLC2A1, CCNA2, EGFR, CHRNA5, SCN9A, FADD, SLC20A1, IGFBP3, F2R, PFN2, FZD6, PDGFRB, CAVIN3, CSPG4, MIF, FZD2, MICAL2, BRCA1, TERT, FOXM1, LAMA3, FLNA, CAV1, IFIT1, KPNA2, SERPINE2, TNFSF4, TINAGL1, TAP1, LOX, CBS, HLA-A, TK1, RIMS2
